Gene lists read by software from the paper's tables and supplementary files (Rummagene). Names were converted to human gene symbols, whatever the organism studied; row order is not kept.

Genes (2173): ABAT, ABCA1, ABCA7, ABCC3, ABCC5, ABCF1, ABHD17C, ABHD3, ABHD5, ABHD8, ABR, ABTB1, ABTB2, ACACB, ACCS, ACOD1, ACOT9, ACOX1, ACP2, ACSL1, ACSL5, ACSS2, ACTA2, ACTN1, ACVR1B, ACVRL1, ADA, ADAM15, ADAM17, ADAM9, ADAMDEC1, ADAMTSL4, ADAP1, ADAR, ADAT1, ADCY4, ADD3, ADGRE1, ADGRE2, ADGRE3, ADHFE1, ADK, ADM, ADORA2A, ADPGK, ADPRH, ADRB2, ADRM1, ADTRP, AFF1, AFF3, AFTPH, AGAP3, AGAP4, AGBL5, AGK, AGO1, AGO4, AGPAT3, AGRN, AGTPBP1, AHCTF1, AHCYL2, AIF1, AIM2, AK2, AKT1, ALAD, ALCAM, ALDH1A1, ALDH2, ALDH3A2, ALDH3B1, ALG3, ALPK1, AMER1, AMPD3, AMPH, AMT, AMY2A, AMY2B, ANAPC1, ANAPC13, ANG, ANGEL1, ANGPT1, ANKFY1, ANKLE2, ANKRD12, ANKRD13D, ANKRD22, ANKRD55, ANKZF1, ANTXR2, ANXA11, ANXA2, ANXA3, ANXA5, APAF1, APBB1IP, APLP2, APOBEC3F, APOBEC3G, APOL2, APOL3, APOL6, AQP12A, AQP9, ARAP2, ARAP3, ARCN1, ARF4, ARFGAP3, ARFIP1, ARHGAP19, ARHGAP21, ARHGAP25, ARHGAP27, ARHGAP31, ARHGAP4, ARHGAP45, ARHGAP9, ARHGDIA, ARHGDIB, ARID3B, ARID5A, ARID5B, ARIH1, ARL13B, ARL5B, ARL8B, ARMC7, ARMCX1, ARNT, ARNT2, ARPC5L, ARRDC3, ARRDC4, ARSA, ARSB, ARSD, ARSG, ASAH2B, ASAP2, ASCC3, ASF1B, ASGR1, ASGR2, ASPHD2, ASRGL1, ATF3, ATF5, ATF6, ATG16L2, ATG2A, ATG3, ATG7, ATIC, ATL1, ATL3, ATOX1, ATP13A3, ATP1B3, ATP2A2, ATP2A3, ATP2C1, ATP5IF1, ATP5MC1, ATP6AP1, ATP6V0A1, ATP6V1C1, ATP6V1D, ATP6V1H, ATXN1, ATXN2L, AVIL, AVPI1, AZI2, AZIN1, B3GNT2, B3GNT8, B4GALT4, B4GALT5, BACC1, BAGE3, BAIAP2, BANF1, BARD1, BASP1, BATF, BATF2, BATF3, BAZ1A, BAZ2B, BBS10, BCAT1, BCL2A1, BCL3, BCL6, BEND3, BHLHE40, BICD2, BID, BIN2, BIRC2, BIRC3, BIVM, BKGD, BLM, BLVRA, BMF, BMP6, BOP1, BPNT2, BPTF, BRI3BP, BRICD5, BST1, BST2, BTG2, BTG3, BTLA, BTN2A2, C10orf105, C11orf21, C16orf86, C17orf58, C19orf38, C1GALT1, C1QB, C1QBP, C1QC, C1QTNF1, C1orf122, C1orf162, C21orf91, C2CD4B, C3, C3AR1, C3orf62, C5AR2, C5orf15, C6orf89, CA12, CA4, CA5B, CACNA1A, CACNA1I, CACNA2D2, CACNA2D4, CACNG8, CALCOCO1, CALHM2, CALR, CAMK1, CAMK2G, CAMP, CANX, CAPG, CAPN12, CAPZA2, CARD9, CARS2, CASP1, CASP4, CASP5, CASP7, CASP8, CASZ1, CAT, CATSPER1, CBL, CBLN3, CBX7, CCDC112, CCDC146, CCDC28A, CCDC34, CCDC93, CCL1, CCL13, CCL14, CCL19, CCL2, CCL20, CCL22, CCL23, CCL3, CCL3L1, CCL3L3, CCL4, CCL4L1, CCL4L2, CCL7, CCL8, CCM2, CCM2L, CCNA1, CCNJL, CCNY, CCNYL1, CCPG1, CCR1, CCR2, CCR3, CCR7, CCRL2, CD163, CD163L1, CD1C, CD1D, CD1E, CD22, CD248, CD27, CD274, CD276, CD2AP, CD300A, CD300LB, CD300LF, CD302, CD33, CD36, CD37, CD38, CD4, CD40, CD40LG, CD44, CD46, CD48, CD52, CD53, CD59, CD63, CD68, CD69, CD80, CD81, CD82, CD83, CD86, CD9, CDA, CDC14B, CDC42, CDC42EP2, CDC42EP5, CDH1, CDK11A, CDK19, CDK2, CDK4, CDK5R1, CDK5RAP3, CDKN1A, CDKN1C, CDKN2C, CEACAM1, CEBPA, CEBPD, CEBPE, CELF1, CELF2, CEMIP, CEP19, CEP63, CEP85L, CERT1, CES1, CFAP58, CFB, CFD, CFLAR, CGAS, CH25H, CHI3L1, CHI3L2, CHMP1B, CHMP2B, CHMP4B, CHMP5, CHN2, CHORDC1, CHST12, CHST13, CIDEB, CISH, CKAP4, CKLF, CLCC1, CLEC10A, CLEC12A, CLEC1A, CLEC4A, CLEC4D, CLEC4E, CLEC7A, CLIC4, CLTA, CMC2, CMPK2, CMTM2, CMTM4, CMTM8, CMTR1, CNDP2, CNIH4, CNOT9, CNPY3, COL13A1, COL18A1, COMMD9, COP1, COPG1, COQ10A, COQ10B, COQ8A, COQ8B, CORO1A, COTL1, COX17, COXFA4L3, CPED1, CPM, CPNE8, CPQ, CPVL, CR1, CREB5, CRELD2, CRISPLD2, CRLF2, CRTAP, CRYL1, CSAD, CSF1R, CSF2, CSF2RB, CSF3, CSF3R, CSRNP1, CST3, CSTB, CSTF2T, CSTF3, CTDSP2, CTNNA1, CTNS, CTPS1, CTPS2, CTSB, CTSF, CTSH, CTSK, CTSL, CUEDC1, CX3CR1, CXCL1, CXCL10, CXCL13, CXCL2, CXCL5, CXCL8, CXCL9, CXCR2, CXCR4, CXCR6, CYB561D1, CYB5A, CYB5R2, CYBA, CYBB, CYBRD1, CYLD, CYP27A1, CYP27B1, CYP2J2, CYP3A5, CYP4B1, CYP4F3, CYSTM1, CYTH2, DAGLB, DAPK1, DAPP1, DBP, DCAF6, DCP1A, DCTPP1, DCUN1D3, DDIT4, DDX21, DDX60, DDX60L, DEF8, DEFB1, DENND1A, DENND1C, DENND2D, DENND3, DENND4A, DENND5A, DESI1, DGAT1, DGAT2, DGKD, DHDDS, DHRS13, DHRS7, DHRS9, DHX34, DHX58, DIAPH2, DIP2B, DLEC1, DLG4, DLL1, DMXL2, DNAAF1, DNAAF11, DNAJA1, DNAJB11, DNAJB5, DNAJB9, DNAJC3, DNAJC30, DNAJC4, DNAJC5, DNASE1L1, DNM1L, DNPH1, DOCK4, DOCK5, DOK2, DOK3, DPEP2, DPEP3, DPH2, DPH3, DRAM1, DRAP1, DRC2, DSE, DSTYK, DTNBP1, DTX2, DTX3L, DUS2, DUSP10, DUSP16, DUSP2, DUSP3, DUSP5, DUT, DYNLT1, DYNLT3, EAF1, EAF2, EBI3, ECE1, ECHDC3, EDN1, EDNRB, EEPD1, EFCAB11, EGLN1, EGR2, EGR3, EHBP1L1, EHD1, EHD4, EI24, EIF1B, EIF2AK2, EIF3L, EIF5, EIF5A, ELK1, ELL2, ELL3, ELMO2, ELMOD3, ELOVL7, EMC2, EMILIN2, EMP1, ENDOD1, ENG, ENKD1, ENO1, ENPP2, ENTPD7, EPB41L3, EPG5, EPHA1, EPHA4, EPHB1, EPM2AIP1, EPOP, EPOR, EPS15L1, EPSTI1, ERP27, ETFB, ETNK1, ETS2, ETV2, ETV3, ETV5, ETV7, EVI2A, EVI2B, EXO5, EXOSC9, EXT1, EXTL3, EZH2, F13A1, F2RL1, FAAH2, FABP4, FADS1, FAM117B, FAM13A, FAM170B, FAM174A, FAM177A1, FAM20A, FAM20C, FAM234A, FAM241A, FAM24B, FAM43A, FAM53C, FAM78A, FAM89A, FAP, FAR1, FAS, FASLG, FBN2, FBP1, FBXL13, FBXL15, FBXO6, FCAR, FCER1A, FCER1G, FCGR1A, FCGRT, FCHO1, FCN1, FCRL3, FCRL6, FEN1, FERMT2, FERMT3, FERRY3, FEZ1, FFAR2, FFAR3, FGD3, FGF9, FGFBP2, FGL2, FHDC1, FICD, FJX1, FKBP11, FKBP15, FKBP2, FLI1, FLOT1, FLVCR2, FMNL2, FMNL3, FMO5, FNDC3B, FNIP2, FOLR3, FOS, FOXN3, FOXRED1, FPR2, FPR3, FRAT1, FRAT2, FRMD3, FSCN1, FSD1, FTH1, FUCA1, FURIN, FUT4, FXYD6, FZD2, G0S2, G3BP1, G6PD, GAA, GABARAPL1, GABARAPL2, GABPB2, GADD45B, GAL3ST4, GART, GAS6, GASK1B, GBP1, GBP2, GBP3, GBP4, GBP5, GBP6, GCH1, GCSAML, GDE1, GDPD3, GFPT1, GHRL, GIMAP5, GIT2, GJB2, GK, GLA, GLIPR1, GLMP, GLT1D1, GMCL1, GMFG, GMPPB, GNA15, GNAQ, GNB4, GNG10, GNG5, GNG7, GNL3, GNPDA1, GNPTAB, GNPTG, GOLGA4, GOSR2, GPATCH2L, GPATCH4, GPBAR1, GPBP1, GPD2, GPR108, GPR132, GPR137B, GPR141, GPR155, GPR160, GPR162, GPR180, GPR34, GPR35, GPR42, GPR65, GPR84, GPSM2, GPX3, GRAMD1A, GRAMD2B, GRB2, GRINA, GRWD1, GSDME, GSTO1, GTF2B, GTF3C6, GTPBP2, GTPBP4, GZMB, H2AC6, H2AJ, H3C4, HABP4, HAL, HAMP, HAPLN3, HAUS8, HAVCR2, HCAR2, HCAR3, HCK, HCN4, HDGF, HEBP2, HECW2, HEG1, HELB, HELZ2, HERC5, HERC6, HES4, HESX1, HEXB, HEY1, HHEX, HIF1A, HILPDA, HINT3, HIP1R, HIPK3, HIVEP1, HIVEP2, HK1, HK2, HK3, HLA-DMA, HLA-DMB, HLA-DPA1, HLA-DPB1, HLA-G, HM13, HMGB2, HMOX1, HMOX2, HMSD, HNMT, HNRNPA1, HNRNPF, HPCAL1, HPN, HPRT1, HPS5, HPSE, HRH1, HSD11B1, HSD17B11, HSDL2, HSP90AA1, HSP90AB1, HSP90B1, HSPA13, HSPA5, HSPA6, HSPBAP1, HTR3A, HVCN1, HYCC2, HYOU1, ICAM1, ICAM3, ICOS, ID3, IDH1, IDO1, IDO2, IDS, IER3, IER5, IFFO1, IFI16, IFI27, IFI30, IFI35, IFI44, IFI44L, IFI6, IFIH1, IFIT1, IFIT2, IFIT3, IFIT5, IFITM1, IFITM3, IFNG, IFNGR2, IFRD1, IFT38, IGF2R, IGFBP7, IGFBPL1, IGSF6, IGSF9B, IKBIP, IKBKE, IL10, IL12A, IL12RB2, IL13RA1, IL15, IL15RA, IL16, IL18BP, IL1A, IL1B, IL1R2, IL1RN, IL22, IL27, IL2RA, IL32, IL36G, IL4I1, IL4R, IL6, IL6R, IL6ST, IMPA2, ING1, ING4, INKA1, INKA2, INPP5A, INPP5D, INSIG1, INSIG2, IPO4, IQCN, IRAG1, IRAG2, IRAK2, IRAK3, IRF1, IRF2, IRF4, IRF7, IRF9, IRS2, ISG15, ISG20, ITGAM, ITGB2, ITGB8, ITK, ITPK1, IVNS1ABP, JAG1, JAK2, JAML, JARID2, JDP2, JPT1, JUN, JUNB, JUP, KANK1, KARS1, KAT5, KAT6B, KATNB1, KATNBL1, KBTBD11, KBTBD7, KBTBD8, KCNE3, KCNH4, KCNJ2, KCNMB4, KCNN4, KCTD12, KDELR2, KDM4B, KDM6A, KIAA0232, KIAA0513, KIAA0930, KIAA2013, KIF22, KIF27, KIF3B, KIF5B, KIT, KIZ, KLF10, KLF3, KLF5, KLHDC8B, KLHL14, KLHL21, KLHL3, KLHL8, KMO, KMT5A, KPNB1, KREMEN1, KRT72, KRT73, KYAT1, KYNU, LACC1, LACTB, LAD1, LAG3, LAIR1, LAIR2, LAMB3, LAMP3, LAMP5, LAMTOR3, LAP3, LAT2, LBR, LCN2, LCP1, LDHA, LDLRAD3, LGALS1, LGALS3, LGALS3BP, LGALS8, LGALS9, LGALSL, LGMN, LHFPL2, LHPP, LILRA5, LILRB1, LILRB2, LILRB4, LIME1, LIMK2, LIMS1, LIN7A, LINS1, LITAF, LMAN2, LMBRD1, LMNB1, LMNB2, LMTK3, LONRF1, LOXL3, LPAR2, LPAR5, LPAR6, LPGAT1, LRCH4, LRP1, LRP3, LRRC26, LRRC28, LRRC3, LRRC32, LRRC75A, LRRN3, LRWD1, LSP1, LSS, LST1, LTA, LTA4H, LTB4R, LUZP1, LY6E, LY86, LY9, LYN, LYRM1, LYSMD2, LYVE1, LYZ, MACROH2A1, MACROH2A2, MAD2L1BP, MAD2L2, MAFB, MAFF, MAML2, MAML3, MAN2A2, MANBA, MANF, MANSC1, MAOA, MAP1LC3A, MAP2K4, MAP2K5, MAP3K2, MAP3K3, MAP3K4, MAP3K8, MAP4K2, MAPK1, MAPK3, MAPK6, MAPK8IP3, MARCKS, MARCO, MAST3, MASTL, MAT2A, MATK, MB21D2, MBNL2, MBOAT1, MBOAT2, MBP, MCEMP1, MCL1, MCOLN2, MCTP1, MDK, MDM2, MECP2, MED28, MEF2C, MEF2D, MEFV, MEGF6, MEGF9, MET, METRNL, METTL1, MFGE8, MFSD2A, MGAT2, MGLL, MGME1, MGMT, MGST1, MGST2, MIA3, MIB2, MICAL1, MICALL1, MICB, MIER1, MIF, MIF4GD, MIS18BP1, MLH1, MLLT6, MME, MMP23B, MMP25, MMP28, MMP7, MN1, MNDA, MOB1A, MOB3C, MORF4L2, MOSPD2, MOV10, MPDU1, MPEG1, MPPE1, MPZL1, MPZL2, MR1, MRE11, MRPL14, MRPL17, MRPL44, MS4A4A, MS4A6A, MS4A6E, MSANTD3, MSC, MSL1, MSR1, MSRA, MST1, MT1A, MT1E, MT1F, MT1G, MT1H, MT1M, MT1X, MT2A, MTARC1, MTCL2, MTF1, MTFMT, MTHFD1L, MTHFD2, MTMR10, MTURN, MUC1, MUCL1, MVB12B, MVP, MX1, MX2, MXD4, MYADM, MYBPH, MYC, MYD88, MYDGF, MYH10, MYLIP, MYO18A, MYO1F, MYO1G, MYO9B, MYOF, MYOM1, N4BP1, NAAA, NABP1, NADSYN1, NAMPT, NANS, NAPA, NAPRT, NAV3, NBEAL2, NBN, NCOA7, NCR3LG1, NDEL1, NDN, NDP, NDRG2, NDRG3, NDST1, NDUFA9, NDUFB1, NDUFV2, NDUFV3, NECAP1, NECAP2, NECTIN2, NEMP1, NEU1, NEURL3, NEXN, NFAT5, NFE2, NFE2L2, NFE2L3, NFKB1, NFKB2, NFKBIA, NFKBIB, NFKBIE, NFKBIZ, NFXL1, NFYA, NHERF1, NHS, NHSL2, NIBAN1, NIBAN2, NIN, NINJ1, NLRC4, NLRC5, NLRP1, NLRP12, NLRX1, NME1, NME2, NMI, NMT2, NMUR1, NOC3L, NOCT, NOD2, NOLC1, NOP16, NPC1, NPEPL1, NPL, NPRL2, NR1H3, NR3C1, NR4A3, NRAS, NRBP2, NRCAM, NRG1, NRIP3, NRM, NRP1, NSG1, NSMAF, NSRP1, NSUN7, NT5C3A, NUAK2, NUB1, NUCB1, NUDT1, NUP205, NUP214, NUP62, NUP98, NXT1, NXT2, OAS1, OAS2, OAS3, OASL, ODAD3, ODF2L, OGFR, OGFRL1, OLFML2B, OLIG2, OPRL1, OPTN, OR2AG1, ORM1, ORM2, OSBPL11, OSBPL2, OSM, OSTC, OTULIN, OXER1, OXSR1, P2RX1, P2RX4, P2RX7, P2RY13, P2RY14, P2RY2, P2RY6, P3H1, P4HA1, P4HB, P4HTM, PACS1, PACSIN1, PADI4, PAG1, PAICS, PAK1, PALLD, PALM2AKAP2, PANX1, PANX2, PAPSS2, PAQR7, PARD6A, PARP10, PARP11, PARP12, PARP14, PARP3, PARP9, PARVB, PARVG, PATL1, PBX2, PBX3, PBXIP1, PCCA, PCED1A, PCGF5, PCSK5, PCTP, PDCD1LG2, PDE12, PDE4B, PDGFC, PDGFD, PDGFRL, PDIA4, PDIA6, PDK4, PDLIM5, PDSS1, PDZD8, PEA15, PECAM1, PECR, PEF1, PELI1, PELI2, PFKFB3, PFKFB4, PFKP, PGAP1, PGK1, PGLS, PGLYRP1, PGM2, PGM3, PHACTR1, PHACTR2, PHAF1, PHC2, PHF11, PHF20L1, PHKA2, PHKG2, PHYH, PI3, PI4K2B, PICK1, PIGA, PIK3AP1, PIK3C2B, PIM1, PIM2, PIM3, PINK1, PIP4P2, PISD, PIWIL4, PKM, PLA2G4C, PLA2G7, PLAAT4, PLAC8, PLAGL2, PLAU, PLAUR, PLCB1, PLCB2, PLCG2, PLD1, PLD3, PLEK, PLEKHB2, PLEKHF2, PLEKHG1, PLEKHG2, PLEKHG3, PLEKHG7, PLEKHM3, PLEKHO2, PLGRKT, PLIN2, PLIN4, PLK3, PLOD1, PLOD2, PLPP1, PLPP3, PLPPR2, PLSCR1, PLXDC2, PLXNA1, PLXNA3, PLXNB2, PM20D2, PMAIP1, PML, PNKD, PNPLA1, PNPLA7, PNPLA8, PNPT1, PNRC1, POFUT1, POGLUT3, POLD4, POLR1F, POMP, PPA1, PPIL1, PPM1F, PPM1K, PPM1M, PPOX, PPP1R10, PPP1R12B, PPP1R14B, PPP1R15A, PPP1R15B, PPP1R16B, PPP1R17, PPP1R3E, PPP2CA, PPP2R5A, PPP4R2, PPRC1, PPT1, PRADC1, PRAM1, PRAMEF13, PRCP, PRDX1, PRDX4, PRKAG2, PRKCB, PRKCZ, PRKD2, PRKDC, PRMT1, PROK1, PRSS23, PRXL2C, PSAT1, PSD4, PSEN1, PSEN2, PSMA1, PSMA2, PSMA3, PSMA4, PSMA5, PSMA6, PSMB2, PSMB4, PSMB8, PSMB9, PSMC2, PSMC3, PSMC4, PSMD1, PSMD14, PSMD3, PSME1, PSME2, PSRC1, PSTPIP1, PSTPIP2, PTAFR, PTEN, PTGER2, PTGER4, PTGES, PTGIR, PTGR1, PTGR3, PTGS2, PTPN1, PTPN12, PTPN2, PTPRJ, PTX3, PUM3, PUS3, PUS7, PXN, PYCARD, PYGL, PYROXD2, QKI, QSER1, QTGAL, RAB11FIP1, RAB11FIP4, RAB12, RAB13, RAB1A, RAB20, RAB21, RAB29, RAB33A, RAB37, RAB3GAP1, RAB40B, RAB5A, RAB5C, RAB8B, RABGAP1L, RALBP1, RALGDS, RAP1B, RAP1GAP2, RAP2C, RASGEF1B, RASGRP2, RASGRP3, RASSF1, RASSF2, RASSF4, RBBP6, RBCK1, RBM11, RBM43, RBM47, RBM7, RBP7, RCBTB2, RCN1, RCN3, RDX, RELA, RELB, REM2, REPS2, RETN, RETSAT, RFLNB, RFTN1, RFX5, RGL1, RGL2, RGMA, RGS1, RGS14, RGS2, RHBDF2, RHEB, RHOB, RHOH, RHOT1, RHOU, RIGI, RILPL2, RIN2, RIN3, RIPK2, RLF, RMI1, RNASE1, RNASE4, RNASE6, RNASET2, RNF115, RNF130, RNF135, RNF141, RNF144B, RNF166, RNF19B, RNF213, RNF44, RNGTT, RNPEP, RPF2, RPGRIP1, RPL41, RPS7, RRAGC, RRM2B, RSAD2, RSRP1, RTN1, RTN2, RTN3, RTP4, RUFY3, RUNX2, RXRA, S100A4, S100Z, S1PR3, S1PR4, SAMD4A, SAMD8, SAMD9, SAMD9L, SAMHD1, SAMSN1, SAP30, SAR1B, SASH1, SAT1, SBNO2, SCAP, SCARB2, SCARF1, SCIMP, SCN1B, SCPEP1, SCRT1, SCYL3, SDC2, SDC4, SDF2L1, SDS, SEC11C, SEC14L1, SEC22B, SEC23B, SEC24A, SEC24D, SEC61A1, SEC61B, SEC61G, SELENOK, SELENOS, SELPLG, SEMA3C, SEMA4A, SEMA4D, SEMA6A, SENP5, SERPINA1, SERPINB1, SERPINB2, SERPINB8, SERPINB9, SERPING1, SERTAD1, SFR1, SFRP1, SFXN5, SGPL1, SGPP2, SH2D3A, SH3BP5L, SH3GLB1, SH3PXD2B, SIAH2, SIGIRR, SIGLEC1, SIGLEC14, SIGLEC16, SIGLEC5, SIGLEC9, SIN3B, SIRPA, SIRPB1, SIRPD, SIRPG, SIT1, SKAP2, SKIL, SLAMF1, SLAMF7, SLAMF8, SLC11A1, SLC11A2, SLC12A9, SLC15A3, SLC16A10, SLC16A5, SLC16A6, SLC19A1, SLC1A3, SLC23A1, SLC23A2, SLC24A1, SLC24A4, SLC25A13, SLC25A14, SLC25A20, SLC25A24, SLC25A28, SLC25A29, SLC25A43, SLC26A6, SLC27A1, SLC27A2, SLC2A4RG, SLC2A6, SLC30A1, SLC31A2, SLC35B1, SLC35B2, SLC35F2, SLC38A10, SLC39A1, SLC39A8, SLC3A2, SLC40A1, SLC41A2, SLC43A3, SLC44A1, SLC44A2, SLC45A4, SLC46A2, SLC49A4, SLC67A1, SLC6A12, SLC71A1, SLC7A1, SLC7A5, SLC7A7, SLC9A1, SLC9A8, SLCO3A1, SLCO4A1, SLFN5, SLPI, SMAD3, SMARCD3, SMCO4, SMG1, SMG7, SMG9, SMPD1, SMPDL3A, SNAI3, SNTB1, SNX10, SNX27, SNX30, SNX8, SOCS1, SOCS2, SOCS3, SOD2, SON, SORBS3, SORL1, SOWAHC, SP100, SP110, SP140, SPART, SPATA7, SPC24, SPCS2, SPCS3, SPHK1, SPIDR, SPINT2, SPNS3, SPOPL, SPP1, SPPL2A, SPRED2, SPSB1, SPSB3, SPTLC1, SPTSSA, SQOR, SRBD1, SRC, SRGAP2, SRP54, SRPK2, SSBP2, SSH2, SSH3, ST3GAL2, ST3GAL6, ST6GALNAC2, ST8SIA4, STAB1, STAG3, STAP1, STARD3NL, STARD8, STAT1, STAT2, STAT3, STAT4, STAT5A, STEAP3, STEAP4, STK3, STK36, STK38L, STMN3, STOM, STT3A, STX10, STX11, STX17, SUCNR1, SULF2, SULT1A1, SULT1A2, SULT1A3, SULT1A4, SULT1B1, SUMF1, SUOX, SUPT3H, SURF4, SUSD1, SUSD6, SVIL, SWSAP1, SYTL1, SZRD1, TACC3, TAF13, TAF1B, TAF4B, TAGAP, TALDO1, TANK, TAP1, TAP2, TAPBP, TARBP1, TBC1D10C, TBC1D15, TBC1D22B, TBC1D24, TBK1, TBL1X, TBXAS1, TCEA2, TCEA3, TCEAL1, TCEAL9, TCF7L2, TCFL5, TCTN1, TDRD7, TFEC, TFG, TFRC, TGFA, TGFBI, TGFBR2, TGIF2, TGM1, TGM2, THBD, THBS1, THBS3, TICAM1, TIFA, TIMELESS, TIMMDC1, TIMP1, TIMP2, TIPARP, TIPE2, TIPRL, TK2, TKT, TKTL1, TLCD3A, TLE3, TLNRD1, TLR2, TLR6, TM6SF1, TM9SF4, TMC8, TMCC1, TMCC3, TMED2, TMED5, TMED7, TMED9, TMEM123, TMEM126B, TMEM140, TMEM144, TMEM14C, TMEM165, TMEM169, TMEM170A, TMEM175, TMEM185B, TMEM208, TMEM229B, TMEM237, TMEM268, TMEM273, TMEM38B, TMEM45B, TMEM62, TMEM64, TMEM71, TMEM80, TMEM8B, TMEM91, TMEM94, TMLHE, TMPO, TMT1A, TMUB2, TMX4, TNF, TNFAIP2, TNFAIP3, TNFAIP6, TNFAIP8, TNFRSF10B, TNFRSF10C, TNFRSF18, TNFRSF1B, TNFRSF21, TNFRSF4, TNFRSF6B, TNFRSF9, TNFSF10, TNFSF12, TNFSF13B, TNFSF4, TNFSF8, TNFSF9, TNIP1, TNIP2, TNIP3, TNK2, TNNI2, TNS3, TOB1, TOM1, TOMM40L, TOP1, TOR1B, TP53BP2, TP53INP1, TP53INP2, TPM2, TPST1, TRABD, TRADD, TRAF1, TRAF2, TRAF3, TRAF3IP2, TRAF3IP3, TRAFD1, TRANK1, TRAPPC14, TRERF1, TRIB1, TRIM14, TRIM21, TRIM22, TRIM25, TRIM26, TRIM38, TRIM5, TRIM56, TRIM69, TRIM8, TRIP10, TRIP12, TRIP6, TRPM2, TRPM6, TRPV2, TSC22D2, TSC22D3, TSEN54, TSPAN13, TSPAN14, TSPAN17, TSPAN32, TSPAN33, TST, TTC13, TTC21A, TTC39B, TTC9, TTL, TTLL3, TTYH3, TUBA1B, TUBA1C, TUBA4A, TUBB, TUBB6, TVP23B, TWF2, TXLNA, TXN, TXNDC12, TXNDC5, TYK2, TYMP, UBA52, UBA6, UBD, UBE2E1, UBE2H, UBE2J1, UBE2L6, UBE2R2, UBE2Z, UBE4B, UBFD1, UBN1, UBQLNL, UBR1, UBR4, UBTD1, UBTD2, UBXN11, UFM1, UGCG, UGP2, ULK1, UNC93B1, UPB1, UPP1, URGCP, USP10, USP18, USP32, USP42, USP47, UTS2, UVSSA, VAMP1, VAMP5, VAPA, VASP, VAV1, VCAN, VCL, VCPKMT, VENTX, VHL, VILL, VIM, VIPR1, VMO1, VMP1, VOPP1, VPS26B, VPS37C, VPS50, VPS8, VPS9D1, VSIG4, VSIR, VSTM1, WARS1, WDFY1, WDFY3, WDR4, WDR43, WDR91, WIPI2, WLS, WNT5B, WRAP53, WSB1, WTAP, XAF1, XBP1, XIAP, XKR8, XPO6, XRN1, XXYLT1, YARS1, YEATS2, YME1L1, YPEL1, YPEL2, YPEL3, YRDC, ZBP1, ZBTB17, ZBTB34, ZBTB35, ZBTB46, ZBTB48, ZBTB7B, ZC3H12A, ZC3H12C, ZC3H7A, ZC3HAV1, ZCCHC2, ZDHHC7, ZDHHC9, ZEB2, ZFP36, ZFP36L2, ZFYVE26, ZHX2, ZMAT5, ZMYND15, ZNF106, ZNF18, ZNF185, ZNF200, ZNF207, ZNF217, ZNF219, ZNF24, ZNF34, ZNF362, ZNF385A, ZNF438, ZNF446, ZNF467, ZNF516, ZNF524, ZNF540, ZNF593, ZNF683, ZNF692, ZNF697, ZNF746, ZNF763, ZNFX1, ZNRF2, ZSWIM4, ZXDC, ZYG11B, ZYX
Column: pone.0097702.s010.xlsx-LPS_1_8FC_12hour-Symbol

Genes (1440): ABCA1, ABCA7, ABCC5, ABCG1, ABHD17C, ABHD5, ABTB1, ACCS, ACKR3, ACOD1, ACOT9, ACP2, ACSL1, ACSL4, ACSL5, ACVR1B, ACVRL1, ADA, ADAM15, ADAM17, ADAMDEC1, ADAMTSL4, ADAP1, ADAR, ADCY10, ADCY4, ADD3, ADGRE1, ADGRE2, ADGRE3, ADHFE1, ADM, ADORA2A, ADRB2, ADTRP, AFF3, AGAP3, AGBL5, AGK, AGO1, AGO4, AGRN, AGTPBP1, AGTRAP, AHCTF1, AHNAK, AIF1, AIM2, AKAP10, AKIRIN2, AKT1, ALDH1A1, ALOX15B, ALPK1, AMOT, AMPD3, AMPH, AMY2B, ANG, ANGPT1, ANKRD13D, ANKRD22, ANKRD33, ANKRD44, ANKRD55, ANKZF1, ANXA11, ANXA2, ANXA3, ANXA5, AP2A2, APBA3, APLP2, APOBEC3F, APOBEC3G, APOL2, APOL3, APOL6, AQP12A, AQP9, ARAP2, ARAP3, ARFIP1, ARHGAP12, ARHGAP21, ARHGAP31, ARHGAP9, ARID5A, ARID5B, ARL5B, ARL8B, ARNT2, ARRDC4, ARSB, ARSG, ASAH2B, ASAP2, ASF1B, ASGR1, ASGR2, ASPHD2, ASRGL1, ATF3, ATF5, ATG16L2, ATG2A, ATG7, ATL3, ATOX1, ATP13A3, ATP2C1, ATP5MC1, ATP6V1C1, ATP6V1H, AVIL, AXIN2, AZIN1, B3GALNT1, B4GALT4, B4GALT5, BACC1, BAGE3, BAIAP2, BATF, BATF2, BATF3, BAZ1A, BAZ2B, BCAR3, BCAT1, BCL2A1, BCL3, BCL6, BICD2, BID, BIN2, BIRC3, BLM, BLVRA, BMP6, BNIPL, BRICD5, BTG3, BTN2A2, C10orf105, C11orf21, C12orf57, C17orf58, C1QB, C1QC, C1QTNF1, C1orf122, C1orf162, C2, C2CD4B, C3, C3AR1, C3orf38, C3orf62, C5AR2, C6orf89, CA12, CA4, CA5B, CACNA1I, CACNA2D4, CALCOCO1, CALHM2, CAMK1, CAMK2G, CAMP, CAPG, CAPN12, CAPN6, CARD9, CARS2, CASP1, CASP4, CASP5, CASP7, CASZ1, CAT, CBLN3, CBX7, CCBE1, CCDC112, CCDC146, CCDC93, CCL1, CCL13, CCL14, CCL18, CCL19, CCL2, CCL20, CCL22, CCL23, CCL3, CCL3L1, CCL3L3, CCL4, CCL4L1, CCL4L2, CCL7, CCL8, CCM2, CCM2L, CCNA1, CCNJL, CCNY, CCNYL1, CCPG1, CCR1, CCR2, CCR3, CCR7, CCRL2, CD163, CD19, CD1C, CD1D, CD1E, CD22, CD248, CD27, CD274, CD276, CD300LB, CD302, CD36, CD38, CD4, CD40, CD40LG, CD44, CD52, CD53, CD63, CD68, CD80, CD82, CD83, CD9, CDA, CDC14B, CDC42, CDC42EP2, CDC42EP5, CDCP1, CDIPT, CDK11A, CDK19, CDKL3, CDKN1A, CEACAM1, CEBPA, CELF1, CELF2, CEMIP, CEP135, CEP63, CERT1, CES1, CFAP58, CFB, CFD, CFLAR, CGAS, CH25H, CHI3L1, CHI3L2, CHMP5, CHN2, CHST13, CHST7, CIDEB, CISH, CKAP4, CLDN23, CLEC10A, CLEC12A, CLEC4A, CLEC4D, CLEC4E, CLEC6A, CLEC7A, CLIC4, CLIP1, CMC2, CMPK2, CMTM2, CMTM4, CMTM8, CMTR1, CNIH4, CNPY3, COL13A1, COL18A1, COP1, COQ10A, COQ8A, COTL1, COX17, COXFA4L3, CPED1, CPM, CPVL, CR1, CREB5, CRISPLD2, CRLF2, CRTAP, CRYL1, CSAD, CSF1R, CSF2RB, CSF3, CSF3R, CSRNP1, CST3, CSTB, CTDSP1, CTDSP2, CTNNBIP1, CTSH, CTSK, CTSL, CX3CR1, CXCL1, CXCL10, CXCL13, CXCL2, CXCL5, CXCL9, CXCR2, CXCR6, CYB5A, CYB5R2, CYBA, CYBRD1, CYLD, CYP27A1, CYP27B1, CYP2J2, CYP2S1, CYP4F3, CYSTM1, CYTH2, DAPP1, DBP, DCUN1D3, DCUN1D4, DDX60, DDX60L, DEF8, DEFB1, DENND3, DESI1, DGAT1, DGKD, DHDDS, DHRS9, DHX58, DIAPH2, DLEC1, DLG4, DLL1, DMXL2, DNAAF1, DNAAF11, DNAJA1, DNAJB9, DNHD1, DNPH1, DOCK4, DOCK5, DOK2, DOK3, DPEP2, DPEP3, DPH3, DRAM1, DRC2, DSE, DSTYK, DTNBP1, DTX2, DTX3L, DUSP10, DUSP16, DUSP5, DYNLT1, EAF1, EBI3, ECE1, ECM1, EDN1, EDNRB, EEPD1, EGLN1, EGR1, EGR2, EHD1, EHD4, EIF2AK2, EIF3L, ELF2, ELL2, ELL3, ELMOD3, ELOVL7, EMC2, EMP1, ENDOD1, ENPP2, ENSA, EPG5, EPHA1, EPHB1, EPOP, EPSTI1, ERP27, ETS2, ETV2, ETV5, ETV7, EXO5, EXTL3, EZH2, F13A1, F2RL1, FAAH2, FABP4, FADS1, FAM13A, FAM170B, FAM174A, FAM177A1, FAM20A, FAM20C, FAM216A, FAM43A, FAM78A, FAM89A, FAP, FAR2, FAS, FASLG, FBN2, FBP1, FBXL13, FBXO6, FCAR, FCER1A, FCER1G, FCGR1A, FCGRT, FCHO1, FCHSD2, FCMR, FCN1, FCRL6, FERMT2, FEZ1, FFAR2, FFAR3, FGD4, FGF9, FGFBP2, FGGY, FGL2, FGR, FHDC1, FJX1, FLOT1, FMNL2, FMNL3, FNDC3B, FNIP2, FOLR3, FOS, FOSL2, FOXN3, FPR2, FPR3, FRAT1, FRAT2, FRMD3, FSCN1, FSD1, FTH1, FUCA1, FURIN, FUT4, G0S2, GADD45B, GAS2L3, GAS6, GASK1B, GBA1, GBP1, GBP3, GBP4, GBP5, GBP6, GCA, GCH1, GDPD3, GGA2, GJB2, GK, GLIPR1, GLMP, GNA15, GNG10, GNPDA1, GPBAR1, GPD2, GPR137B, GPR141, GPR160, GPR162, GPR34, GPR42, GPR84, GPX3, GRAMD1A, GRAMD2B, GRINA, GSDME, GSTO1, GZMB, H2AC18, H2AC21, H2AC6, H3C4, HAL, HAMP, HAPLN3, HCAR2, HCAR3, HCK, HCN4, HCST, HDGF, HELB, HELZ2, HERC5, HERC6, HES4, HESX1, HEY1, HHEX, HIF1A, HILPDA, HINT3, HIPK3, HIVEP1, HLA-DMA, HLA-DMB, HLA-DPA1, HLA-DPB1, HLA-F, HLA-G, HM13, HMGB2, HMSD, HNMT, HNRNPH2, HOMER3, HPCAL1, HPN, HPSE, HSD11B1, HSDL2, HSPA13, HSPA6, HSPBAP1, ICAM1, ICAM3, ID2, ID3, IDH1, IDO1, IDO2, IER3, IER5, IFFO1, IFI16, IFI27, IFI30, IFI35, IFI44, IFI44L, IFI6, IFIH1, IFIT1, IFIT2, IFIT3, IFIT5, IFITM1, IFITM2, IFITM3, IFNG, IGFBP7, IGSF6, IKBIP, IKBKE, IL10, IL15, IL15RA, IL18BP, IL1A, IL1B, IL1RN, IL27, IL2RA, IL32, IL36G, IL4I1, IL4R, IL6, IL6R, IMPA2, INKA1, INKA2, INPP5A, INPP5D, INSIG2, IPO11, IPO4, IQCN, IRAG1, IRAG2, IRAK2, IRAK3, IRF1, IRF2, IRF7, IRF9, ISG15, ISG20, ITGB5, ITGB8, ITPK1, JAG1, JAK2, JAML, JARID2, JUN, JUNB, KCNH4, KCNJ2, KCNN4, KCTD12, KDM4B, KIAA0232, KIAA0930, KIF27, KIF3B, KIT, KLF10, KLF3, KLF4, KLF5, KLHL14, KLHL3, KMT5A, KREMEN1, KRT72, KRT73, KYNU, LACTB, LAD1, LAG3, LAIR1, LAIR2, LAMB3, LAMP3, LAMP5, LAP3, LAT2, LBR, LCN2, LDLRAD3, LGALS1, LGALS3, LGALS3BP, LGALS8, LGALS9, LGALSL, LHFPL2, LILRA5, LILRB1, LILRB2, LILRB4, LIME1, LIMK2, LIMS1, LIN7A, LMNB1, LONRF1, LPAR6, LPL, LRCH4, LRRC25, LRRC32, LRRC75A, LRRN3, LSS, LST1, LTA4H, LUZP1, LY6E, LY86, LY9, LYN, LYRM1, LYSMD2, LYVE1, LYZ, MAD2L1BP, MAD2L2, MAF, MAFF, MAML2, MAML3, MAMLD1, MAN2A2, MANSC1, MAOA, MAP1LC3A, MAP2K4, MAP3K2, MAP3K3, MAP3K4, MAP3K8, MAPK8IP3, MARCKS, MARCO, MB21D2, MCEMP1, MCL1, MCOLN2, MCTP1, MDK, MECP2, MED28, MEF2C, MEF2D, MEFV, MEGF6, MEGF9, MEI1, MET, METRNL, METTL1, MFNG, MFSD2A, MGLL, MGST2, MIA3, MICB, MLKL, MLLT6, MME, MMP19, MMP25, MMP28, MMP7, MN1, MNDA, MOB1A, MOB3C, MOV10, MPEG1, MPPE1, MR1, MRPL44, MRPS34, MS4A4A, MS4A6A, MS4A6E, MSANTD3, MSC, MSL1, MSL3, MSR1, MT1A, MT1E, MT1F, MT1G, MT1H, MT1M, MT1X, MT2A, MTARC1, MTCL2, MTF1, MTHFD1L, MTHFD2, MTMR10, MTURN, MUC1, MUCL1, MVB12B, MVP, MX1, MX2, MYADM, MYBPH, MYC, MYH10, MYLIP, MYO1F, MYO1G, MYO9B, MYOF, MYOM1, N4BP1, NAAA, NAB1, NABP1, NAMPT, NAV3, NBN, NCAPD3, NCOA7, NCR3LG1, NDN, NDP, NDUFB1, NECAB2, NECTIN2, NEU1, NEURL3, NEXN, NFATC3, NFE2, NFE2L3, NFKB1, NFKB2, NFKBIA, NFKBIB, NFKBIE, NFKBIZ, NFXL1, NHS, NHSL2, NIBAN2, NIN, NINJ1, NKIRAS1, NLRC5, NLRP1, NLRP12, NLRX1, NMI, NOCT, NPC1, NPEPL1, NR1H3, NR3C1, NRAS, NRCAM, NRG1, NRIP3, NRP1, NSG1, NSMAF, NSMF, NSUN5, NSUN7, NT5C3A, NUB1, NUDT1, NUP214, NXT2, OAS1, OAS2, OAS3, OASL, ODAD3, OGFR, OGFRL1, OLFML2B, OLIG2, OPRL1, OR11H1, OR2AG1, ORM1, ORM2, OSM, OXER1, P2RX1, P2RX4, P2RX7, P2RY14, P2RY2, PADI4, PAG1, PAK1, PAK2, PALLD, PANK4, PANX1, PANX2, PAPSS2, PAQR7, PARP10, PARP11, PARP12, PARP14, PARP3, PARP9, PARVB, PARVG, PCGF5, PDCD1LG2, PDE4B, PDGFC, PDGFRL, PDIA4, PDK4, PDPN, PDSS1, PECAM1, PELI2, PFKFB2, PFKFB3, PFKP, PGAP1, PGLYRP1, PHF11, PHF20L1, PHKA2, PHLDA1, PI3, PI4K2B, PID1, PIK3AP1, PILRA, PIM1, PIM2, PIM3, PINK1, PISD, PLA2G15, PLA2G4C, PLA2G7, PLAC8, PLAGL2, PLAU, PLAUR, PLCB1, PLCB2, PLCXD1, PLD1, PLEK, PLEKHF2, PLEKHG3, PLEKHM3, PLGRKT, PLIN4, PLK3, PLOD1, PLOD2, PLP2, PLPP1, PLPP3, PLPPR2, PLSCR1, PLXDC2, PLXNA1, PMAIP1, PML, PNKD, PNPLA1, PNPLA7, PNPT1, PNRC1, POU2F2, PPA1, PPIF, PPM1B, PPM1K, PPM1M, PPP1R12B, PPP1R15A, PPP1R17, PRADC1, PRAMEF13, PRKAG2, PRKCA, PRKCB, PRKCZ, PRKDC, PRSS23, PSEN1, PSEN2, PSG3, PSMA1, PSMA3, PSMA6, PSMB8, PSMB9, PSME2, PSTPIP2, PTAFR, PTGER2, PTGER4, PTGES, PTGIR, PTGR1, PTGS2, PTOV1, PTPN1, PTPN2, PTPRJ, PTPRO, PUS1, PXMP4, PXN, PYCARD, PYROXD2, QSER1, QTGAL, RAB11FIP1, RAB11FIP4, RAB13, RAB20, RAB34, RAB37, RAB4A, RALB, RALGDS, RAP1GAP2, RAP2C, RAPH1, RASGRP2, RASSF1, RASSF4, RBM47, RBP7, RCBTB2, RCN3, RDX, RELA, RELB, REM2, REPS2, RETN, RFLNB, RFTN1, RFX5, RFX7, RGL1, RGL2, RGMA, RGS1, RGS12, RGS14, RGS2, RHBDF2, RHOB, RHOU, RIGI, RILPL2, RIN2, RIN3, RIPK2, RNASE1, RNASE4, RNASE6, RNF13, RNF135, RNF141, RNF144B, RNF166, RNF19B, RNF213, RNF44, RPGRIP1, RPS7, RRAGC, RRAS, RRP12, RSAD2, RTN1, RTN2, RTP4, RUNX2, RXRA, S100A10, S100A4, S100Z, S1PR4, SAMD9, SAMD9L, SAMSN1, SAR1B, SASH1, SAT1, SAXO6, SBNO2, SCARF1, SCFD2, SCPEP1, SDC2, SDC4, SDS, SEC14L1, SEC22B, SEC24A, SELPLG, SEMA3C, SEMA4A, SEMA4B, SEMA6A, SERPINA1, SERPINB1, SERPINB2, SERPINB9, SERPING1, SESN1, SFXN5, SGPP2, SH3BP5L, SH3PXD2B, SIGIRR, SIGLEC1, SIGLEC14, SIGLEC16, SIGLEC5, SIGLEC9, SIN3B, SIRPA, SIRPD, SIRPG, SKAP2, SKIL, SLAMF1, SLAMF7, SLAMF8, SLC11A1, SLC11A2, SLC12A8, SLC15A3, SLC16A10, SLC16A5, SLC16A6, SLC19A1, SLC1A3, SLC23A1, SLC23A2, SLC24A1, SLC24A4, SLC25A13, SLC25A24, SLC25A29, SLC25A43, SLC27A1, SLC2A6, SLC30A1, SLC30A6, SLC31A2, SLC35F2, SLC38A10, SLC39A1, SLC39A11, SLC39A8, SLC3A2, SLC40A1, SLC41A2, SLC43A3, SLC44A1, SLC45A4, SLC46A2, SLC68A1, SLC7A5, SLC7A7, SLC7A8, SLC9A8, SLCO3A1, SLCO4A1, SLF2, SLPI, SMCO4, SMG9, SMPD1, SMPDL3A, SNTB1, SNX10, SOCS1, SOCS2, SOCS3, SOD2, SORBS3, SORL1, SP100, SP110, SP140, SPC24, SPHK1, SPIDR, SPINT2, SPNS3, SPP1, SPPL2A, SPRED1, SPRED2, SPSB1, SPTLC1, SPTSSA, SQOR, SRBD1, SRC, SRPK2, SSBP2, ST3GAL2, ST6GALNAC2, ST8SIA4, STAB1, STAG3, STARD3NL, STARD8, STAT1, STAT2, STAT3, STEAP3, STEAP4, STK3, STK38L, STOM, STX10, STX11, SUCNR1, SULF2, SULT1A1, SULT1A2, SULT1A3, SULT1A4, SULT1B1, SUSD1, SUSD6, SVIL, SYNE3, SYTL1, SYTL3, SZRD1, TACC3, TAF4B, TAGAP, TALDO1, TANK, TAP1, TAP2, TAPBP, TARBP1, TBC1D10C, TBC1D16, TBC1D9, TBK1, TBL2, TBXAS1, TCEAL4, TCEAL9, TCFL5, TDRD7, TFEC, TFRC, TGFBI, TGM1, TGM2, THBD, THBS1, TICAM1, TIFA, TIMMDC1, TK2, TKT, TKTL1, TLE3, TLNRD1, TLR2, TLR5, TM4SF1, TM6SF1, TM9SF4, TMCC1, TMCC3, TMEM165, TMEM185B, TMEM26, TMEM268, TMEM38B, TMEM45B, TMEM71, TMEM91, TMT1A, TMX4, TNF, TNFAIP2, TNFAIP3, TNFAIP6, TNFRSF10B, TNFRSF12A, TNFRSF18, TNFRSF1B, TNFRSF21, TNFRSF4, TNFRSF6B, TNFRSF9, TNFSF10, TNFSF13B, TNFSF4, TNIP1, TNIP2, TNIP3, TNS3, TOM1, TOP1MT, TOR1B, TP53INP1, TPM2, TPST1, TRAF1, TRAF2, TRAF3, TRAF3IP2, TRAF3IP3, TRAFD1, TRAPPC14, TREM1, TRIM21, TRIM22, TRIM25, TRIM5, TRIM6, TRIM69, TRIP10, TRPM2, TRPM6, TSC22D1, TSC22D3, TSEN54, TSPAN13, TSPAN14, TSPAN32, TSPAN33, TST, TTC21A, TTLL3, TUBA1C, TUBA4A, TUBB, TUBB6, TXN, TXNDC12, TYMP, UBD, UBE2E1, UBE2L6, UBE2R2, UBE2Z, UBR1, UBR3, UBXN11, UGCG, UGP2, ULK1, UNC93B1, UPB1, UPP1, USP10, USP18, USP46, UVRAG, VAMP5, VAPA, VAV1, VCAN, VCL, VENTX, VILL, VIM, VIPR1, VMO1, VOPP1, VPS37C, VPS8, VPS9D1, VSIG4, VWA5A, WARS1, WASHC1, WDFY1, WDFY3, WDR26, WLS, WNT5B, WSB1, WTAP, XAF1, XIAP, XPO6, XRN1, XXYLT1, YPEL3, YTHDC1, ZBP1, ZBTB17, ZBTB35, ZBTB46, ZC3H12A, ZC3H12C, ZC3HAV1, ZCCHC2, ZEB2, ZFYVE26, ZMIZ1, ZMIZ2, ZNF185, ZNF219, ZNF24, ZNF34, ZNF438, ZNF467, ZNF484, ZNF503, ZNF516, ZNF683, ZNF746, ZNF763, ZNF776, ZNFX1, ZNRF2, ZSWIM4, ZYG11B, ZYX
Column: pone.0097702.s010.xlsx-LPS_1_8FC_24hour-Symbol

Paper: PMC4026482 (part 3 of 4)
